Paper: PMC13777925
Gene lists read by software from the paper's tables and supplementary files (Rummagene). Names were converted to human gene symbols, whatever the organism studied; row order is not kept.

Column: Supplementary_file_1.docx-0-Item
Genes (5): C5, C6, C2, C4A, C3

Column: Supplementary_file_1.docx-16-Code
Genes (5): F3, F5, F2, ATP5PF, F7
